Paper: PMC7063766
Gene lists read by software from the paper's tables and supplementary files (Rummagene). Names were converted to human gene symbols, whatever the organism studied; row order is not kept.

Column: 12920_2020_700_MOESM2_ESM.docx-0-Gene_name
Caption: (45%) genes were found to be upregulated and downregulated, respectively (Fig. 2). Supplementary Table **S1**  Additional file 2 Table S1. Top 100 DE genes in warts (FC > 2 and AP < 0.05) as sorted by the quasi-likelihood F test (QLF)
Genes (92): FCGRT CRABP1 CNTNAP2 EML6 KRT16 ESRP1 SELENBP1 AKR1B15 KRT6C ATOH8 ELFN2 CSNK1A1 SPATA6L ANKRD29 LIPG SPRR1A PMP22 PI3 ABCG4 STRN3 EIF4E AKR1B10 PEX13 CD99 SERPINB3 PARVB XPOT AMD1 PHYH SPIN4 MYO5A GJB6 SPRR1B SPTLC2 PLA2G4D PSMD12 PFKFB4 HPSE NOCT SCD CSTA RHCG HEXA BLZF1 ISLR CPLX3 TARS1 ENTPD7 IGFL1 TNFSF12 ELL2 TMEM154 TPBG SFTPC SERPINB13 CLEC3B SLAMF7 OASL CEMIP INSYN1 KRT6A GJB2 BZW1 PNP FUT3 SMIM14 RELL1 IL36G EFL1 CYB561A3 PDZD8 MPL WIF1 EEF2K CDH26 FABP5 LRRN4CL WNT5A FAM174B CLCA2 FAHD2A IGFBP4 SELENOM SAMD9 HIF1A DSC2 MARK3 ADGRL2 EPGN ADAM23 S100A16 CYP24A1
